Paper: PMC11266617
Gene lists read by software from the paper's tables and supplementary files (Rummagene). Names were converted to human gene symbols, whatever the organism studied; row order is not kept.

Column: 41467_2024_50251_MOESM1_ESM.pdf-2-Cluster
Genes (8): C7, BBS9, C3, C2, C6, C9, C5, C12orf57
